Paper: PMC9749044
Gene lists read by software from the paper's tables and supplementary files (Rummagene). Names were converted to human gene symbols, whatever the organism studied; row order is not kept.

Column: sj-xlsx-3-jor-10.1177_20551169221137536.xlsx-Case_Private-Gene_Names
Caption: sj-xlsx-3-jor-10.1177_20551169221137536 – Supplemental material for CTSK variant implicated in suspected pyknodysostosis in a domestic cat  Click here for additional data file
Genes (1050): A4GNT ABCB9 ABCD1 ABCF1 ABHD16A ABHD4 ABRACL ACAD11 ACADS ACSBG1 ACSM1 ACTA2 ACTBL2 ACTRT3 ADAMTS14 ADAT1 ADCY1 ADCYAP1R1 ADGRB3 AFAP1L1 AFDN AFF2 AFF4 AGPAT3 AGTPBP1 AGTRAP AIDA AIFM3 AIRE AJAP1 AK1 AK4 AKAP1 ALDH9A1 ALKBH2 ALLC ALX4 AMER3 AMOT ANKEF1 ANKRD55 ANKS1A ANO2 AOC1 AP1B1 AP5B1 APCDD1 AQP2 ARAP3 ARHGAP10 ARHGAP15 ARHGAP44 ARHGEF1 ARHGEF17 ARID2 ARID3C ARL8B ARX ASAP2 ASCC3 ASMTL ATCAY ATF6B ATMIN ATP11C ATP1B3 ATP2B4 ATP6V1D ATP9A ATR AVPI1 B3GALT9 B4GALT1 BAG2 BAG4 BAG6 BAHD1 BAIAP2 BAIAP2L1 BAZ1B BCAM BCL11B BCL2L11 BCO1 BEST4 BHMT2 BIN1 BLNK BRD1 BRI3 BRPF1 BRPF3 BRSK2 BSND BUD31 C1orf115 C1orf198 C2CD2L C2CD4C C2orf72 C2orf76 C4orf54 C6orf47 CACNA1A CACNG4 CACNG5 CACNG7 CACUL1 CADPS2 CAMK1G CAMK2N1 CAMSAP1 CARD11 CARD9 CARHSP1 CASK CASP12 CBLB CBR4 CCBE1 CCDC117 CCDC68 CCDC7 CCDC88C CCDC9B CCN4 CCN5 CCNB1IP1 CCND1 CCNH CCNL1 CCR6 CCSER2 CCT7 CD109 CD163 CD1E CD40LG CD44 CD7 CD9 CDC123 CDC42BPA CDC42BPB CDCA8 CDCP1 CDH20 CDHR1 CDK16 CEMIP2 CENPQ CEP120 CEP162 CEP20 CEP43 CEP83 CERKL CERS2 CERS3 CFAP20 CFAP410 CFAP73 CFLAR CHAF1A CHD5 CHEK1 CHERP CHFR CHIC2 CHL1 CHN1 CHODL CHRNA4 CHST10 CIBAR2 CIMAP1D CIRBP CLASP1 CLEC12B CLIC1 CLIC5 CLIP4 CLMB CNKSR3 CNOT1 CNOT6 CNRIP1 CNTN6 COBLL1 COCH COG2 COG6 COL12A1 COL13A1 COL17A1 COL21A1 COL4A3 COL6A2 COL8A2 COL9A2 COLEC10 COMMD1 COPZ2 COQ5 COQ8A CORO1B CP CPA3 CPLANE2 CPO CPS1 CPSF2 CR2 CRACR2B CREB3L1 CROCC CRYBA2 CSRNP2 CTDSP1 CTNNA2 CTSE CTSK CTSV CUL9 CWF19L2 CYBRD1 CYFIP2 CYP11A1 CYP17A1 CYP26B1 CYRIA CYRIB DAGLA DAPK1 DCLRE1A DCP1B DCX DDC DDX46 DDX54 DDX56 DGKZ DHCR24 DIAPH1 DIPK2A DNAH5 DNAJB2 DNAJC18 DNASE1L1 DOCK5 DOCK9 DOK4 DORIP1 DPY19L1 DRC10 DRGX DSCC1 DST DTD2 DTL DTNA DTX1 DUSP23 DUSP29 DUSP8 DXO DYM DYRK1B E2F2 ECHDC3 EDEM1 EEA1 EEF1E1 EFEMP2 EFL1 EHHADH EHMT2 EIF3B EIF4G1 EIPR1 ELAC2 ELL ELL2 ELOVL1 ELOVL3 ELOVL5 ELP2 EMC8 ENO4 ENPP1 ENTPD3 ENTPD4 ENTREP3 EPB41L5 EPC2 EPS8 ERGIC1 ERGIC2 ERP27 ESM1 ESYT3 ETS2 EVL EWSR1 EXO1 EXOSC5 FAM167A FAM168B FAM20A FAM240A FAM53C FAM78B FAT1 FBXL18 FBXO16 FBXO32 FBXO48 FBXW8 FCGR3A FGD2 FGF23 FGL1 FGR FHL2 FHL3 FLVCR2 FOXK2 FPGS FRMD4B FUCA1 FURIN FZD6 GABARAPL1 GABPB2 GABRA2 GABRA3 GABRP GADD45A GALNT14 GAN GBE1 GCG GCK GCM1 GDAP2 GET1 GGA1 GLE1 GLIS2 GLO1 GMDS GMEB1 GMEB2 GNB3 GNG2 GNG7 GNL1 GOLGA1 GPATCH2L GPC1 GPLD1 GPR161 GPR26 GPR83 GRAMD1C GREB1 GRID1 GRIN2A GRK5 GRM4 GSDMA GSPT1 GTF2IRD1 GYG1 H6PD HACD1 HEATR6 HEBP2 HECTD4 HELZ HEPH HHAT HHIPL1 HIF3A HIPK2 HIPK3 HIVEP2 HJV HK1 HLX HNRNPUL1 HOXA6 HOXB13 HOXC5 HRH1 HS3ST3A1 HS3ST5 HS6ST2 HSDL1 HSF2BP IFIT5 IGFBP1 IGLON5 IGSF21 IKZF2 IKZF4 IL18R1 IL21R IMMT IMPA1 INHBA INPP4B INTS14 IP6K3 IPO5 IQCE IQUB IRF2 IRF4 ISCU ITGA4 ITGAL ITGB2 ITPR2 ITPR3 JADE1 JADE2 JAK2 JAKMIP2 JPH2 KANK4 KATNAL1 KCMF1 KCNAB3 KCNC4 KCNIP1 KCNJ2 KCNJ5 KCNK12 KCNK3 KCNQ1 KCTD9 KDM5B KIAA0232 KIAA0930 KIAA2012 KIF16B KIF1B KIF21B KIF3C KIF5C KL KLF1 KLHL25 KLHL29 KMT2E KMT5B KNCN KPNA1 KRAS KRT14 L3MBTL4 LACTBL1 LAMA3 LAMB3 LANCL1 LASP1 LDLRAD2 LDLRAD3 LETM1 LFNG LGI1 LGI2 LHX5 LIMCH1 LIMK1 LIPA LIPE LMX1B LONRF3 LOXL4 LPAR3 LRIT1 LRIT2 LRRC3 LRRC52 LSM2 LURAP1 LYPD6 LYPLAL1 MACF1 MACROH2A1 MAD1L1 MAD2L1 MAFF MAFG MALL MALT1 MAML1 MAML2 MAP2K4 MAP3K11 MAP3K13 MAP3K21 MAP4K3 MAPK9 MAPKAP1 MAPRE2 MARCO MATK MBNL2 MBOAT2 MBTPS1 MCAM MCM10 MCM8 MCRIP1 MDC1 MED13L MEGF9 MEPE METTL14 MEX3A MFAP4 MGAT4C MGAT5B MGLL MICU1 MIGA2 MINPP1 MLC1 MMD MME MMRN1 MOB2 MOCS1 MORC1 MOSPD2 MOV10 MPC2 MPPED2 MRAP2 MROH2B MRPL11 MRPL17 MRTFB MTHFD1L MTMR4 MVP MX1 MYBPC2 MYNN MYO10 MYRF NAIF1 NAPA NCAM1 NCAPG2 NCF1 NCK2 NCR3 NCS1 NDRG2 NDUFA10 NECAB1 NECAP1 NEFL NEK6 NETO1 NEU1 NF2 NFATC2 NFIC NHLRC2 NHSL1 NKD1 NKX2-1 NMBR NME9 NMUR2 NOTUM NPDC1 NPEPL1 NPFFR2 NPPC NPSR1 NRAS NRBP1 NRN1L NSD1 NSG1 NSUN4 NT5DC3 NT5M NTAQ1 NUAK1 OLFM1 OLFML2A OPA1 OPRL1 ORAI2 ORC2 OSGIN1 OSTC OTOF OTOP2 OTUD3 OTUD7B OXR1 OXSM PACSIN1 PALD1 PAOX PAPSS2 PAX3 PAX7 PBK PBX2 PCM1 PCOLCE2 PCSK5 PCYT1B PDCD1 PDCD7 PDE10A PDE2A PDE9A PDGFRB PDK1 PDK2 PDLIM4 PDX1 PDZD7 PDZRN3 PELI1 PEPD PERM1 PEX1 PEX5L PFKFB2 PFKFB3 PFKL PGM1 PHACTR4 PHB1 PHC3 PHEX PHF13 PHF14 PIK3CA PIK3CB PIK3R6 PITPNB PKD2L1 PKNOX1 PLD1 PLEKHA8 PNCK PNLIPRP1 PNMA2 PNPLA1 PNPLA5 PNPLA8 POC1B POFUT2 POGLUT2 POLM POLR1B POT1 POU1F1 POU2AF3 PPCDC PPFIBP1 PPIL2 PPP1R16A PPP1R1B PPP1R3C PPP1R9A PRDM4 PRICKLE2 PRIM2 PRKG1 PRLHR PROKR1 PRR7 PRRC2A PRRT1 PSEN2 PSMD12 PTHLH PTK7 PTPN11 PTPN4 PTTG1IP PURB PVALB PXDC1 PXMP4 PYROXD2 QSER1 QSOX2 R3HDM1 RAB30 RAB3GAP1 RAB3IL1 RAE1 RAI1 RAI14 RANGRF RAPGEF1 RASA2 RASAL1 RASGEF1B RASSF3 RASSF8 RBBP5 RBFOX3 RBM10 RBM20 RBM8A RBMS2 RBP1 RBP2 RBPJ RCAN1 REEP1 RERG RET RFC4 RFC5 RFLNB RFX2 RGMA RGN RGS7 RHBDF2 RHOBTB1 RIF1 RILPL2 RIPK4 RITA1 RLF RMI2 RNF10 RNF40 ROGDI RP2 RPL3 RPL4 RPP30 RPS13 RPS6KL1 RSAD2 RSRP1 RTF1 RTN4RL2 RUFY1 RUNX1 RUNX3 RWDD2B RYBP SACK1B SACK1H SAMHD1 SART3 SBK1 SCAF11 SCAMP5 SCFD2 SCIMP SCIN SCN2A SCN8A SCRN1 SCTR SCUBE3 SDC4 SDHB SDK1 SEC61A1 SEH1L SERPINB10 SERPINB12 SERPINB9 SERPINE2 SETD9 SEZ6 SEZ6L SFXN3 SFXN5 SGCG SGF29 SGPL1 SH3BP5 SH3GL1 SH3GL2 SIAH2 SIDT2 SKIC2 SLBP SLC12A3 SLC12A9 SLC17A1 SLC22A12 SLC24A5 SLC25A20 SLC25A25 SLC25A31 SLC25A34 SLC25A45 SLC25A46 SLC26A4 SLC26A9 SLC27A1 SLC32A1 SLC35C1 SLC38A12 SLC38A8 SLC39A13 SLC39A14 SLC39A9 SLC44A4 SLC4A5 SLC60A1 SLC6A15 SLC6A17 SLC6A19 SLC7A1 SLC9A1 SLC9A9 SLC9B1 SLCO3A1 SLX9 SMAD5 SMPD3 SNIP1 SNPH SNX29 SNX7 SNX9 SORBS1 SOST SP5 SPAG6 SPATA45 SPIC SPPL2A SPPL3 SPRED2 SPSB1 SPSB4 SPTBN1 SQLE SRD5A1 SRSF6 SSR2 ST8SIA2 STAG3 STARD3NL STARD6 STC1 STEAP2 STIL STK10 STK17A STK31 STK40 STOX2 STPG4 STRIP1 STRIP2 STYXL1 SUPT5H SYCP2L SYNGR3 SYT12 TAB1 TAC3 TAL1 TANK TARBP1 TARM1 TAX1BP3 TBC1D19 TBC1D21 TBC1D24 TBC1D9 TBKBP1 TBX20 TBX3 TCN2 TCP11L1 TECPR1 TEDC1 TENT4A TENT5B TESC TEX2 TEX26 TFAP2B TFAP4 TFG TFR2 TG TGIF1 TGM6 THAP12 THBS1 THOC2 THSD1 TIE1 TIGAR TIMM21 TIPARP TKTL1 TLE1 TLN2 TLR3 TM9SF3 TMBIM1 TMC7 TMCC3 TMCO1 TMEM106A TMEM107 TMEM130 TMEM135 TMEM151B TMEM168 TMEM170B TMEM240 TMEM248 TMEM26 TMEM38B TMEM51 TMEM9 TMEM9B TMTC1 TNF TNFAIP1 TNFRSF11B TNFSF10 TNFSF9 TNXB TOGARAM2 TOLLIP TOM1 TOM1L2 TOP2A TOX3 TRA2B TRAF1 TRAM2 TRAPPC3 TRIM6 TRPA1 TRPC3 TRPM2 TSPAN11 TSPAN14 TSPEAR TTC1 TTC24 TTC29 TTLL12 TTLL7 TUBB TUBGCP3 TWSG1 TXNDC16 TYW3 UBA1 UBE2G2 UBE2QL1 UBN1 UBQLN1 UBR1 UBTD2 UBXN2A UCP2 UGDH UMODL1 UNC119B UNC13B UNC13C UNC5A UNC80 UNC93A UQCC2 USF2 USH2A USP10 USP46 USP5 USP9X UTS2 VARS1 VASH1 VEZT VGLL2 VPS13B VPS13C VPS8 VSIG8 VWDE WAPL WASHC5 WBP2 WDFY4 WDR20 WDR4 WDR5 WDR70 WDR72 WDR74 WDR82 WEE2 WIPI2 WNK1 WNT3A WRNIP1 WWC3 XDH XPO6 XRCC5 XRN1 YTHDF1 ZBTB16 ZBTB24 ZBTB40 ZBTB47 ZC3H12D ZFP36L1 ZFP69B ZFPM1 ZFYVE27 ZIC2 ZIC3 ZNF140 ZNF182 ZNF316 ZNF384 ZNF516 ZNF572 ZNF575 ZNF638 ZNF652 ZNF654 ZWINT ZZEF1

Column: sj-xlsx-3-jor-10.1177_20551169221137536.xlsx-Case_High_Impact-Gene_Names
Caption: sj-xlsx-3-jor-10.1177_20551169221137536 – Supplemental material for CTSK variant implicated in suspected pyknodysostosis in a domestic cat  Click here for additional data file
Genes (15): ARID3C CRYBA2 CTSK DSCC1 GABRP GNG2 GPLD1 INHBA MATK PDE10A SLC39A13 SLC6A17 STPG4 ZNF182 ZNF316
